Paper: PMC12329984
Source: Rummagene, which extracts columns of genes from supplementary tables. Genes are given as human symbols even where the study used another organism, and not in the table's order.

Column: 13287_2025_4551_MOESM1_ESM.pdf-9-Antibodies
Genes (5): GAPDH, TSG101, PCNA, CD81, CD63
